Paper: PMC7205656
Gene lists read by software from the paper's tables and supplementary files (Rummagene). Names were converted to human gene symbols, whatever the organism studied; row order is not kept.

Column: main.nxml--Gene
Caption: PCR Mix (Qiagen). Primer sequences, annealing temperatures, and PCR cycling conditions are described in **Table 2**  Primer sequences used for qPCR analysisADIPOQPPARGRUNX2SOX9SPP1β-2M
Genes (5): PPARG SOX9 SPP1 ADIPOQ RUNX2
